Paper: PMC7109161
Gene lists read by software from the paper's tables and supplementary files (Rummagene). Names were converted to human gene symbols, whatever the organism studied; row order is not kept.

Column: 12253_2018_Article_390.nxml--Gene
Caption: by more than 2-fold in CCL21-overexpressing PANC-1 cells in our DNA microarray analysis (Table **3**)  RT2Profiler™PCR microarray analysis of CCL21-regulated genesATMBRCA1CASP8AKT1FOSJUNITGA2IL8
Genes (8): AKT1, FOS, ITGA2, CASP8, BRCA1, ATM, JUN, CXCL8
